Paper: PMC7931181
Source: Rummagene, which extracts columns of genes from supplementary tables. Genes are given as human symbols even where the study used another organism, and not in the table's order.

Column: ao0c05488.nxml--name_abbreviation
Genes (11): GGT1, GPX1, GPX3, GSR, GSTA1, GSTA2, GSTK1, GSTM1, GSTP1, GSTT1, GSTZ1

Column: ao0c05488.nxml--name_abbreviation_1
Genes (11): ACO2, BAAT, GSS, GSTA3, GSTA4, GSTM5, ITPA, NT5C2, NT5E, TK2, TYMP
